Source: Rummagene, which extracts columns of genes from supplementary tables. Genes are given as human symbols even where the study used another organism, and not in the table's order.

Genes (8): ROBO1, ABL1, IGF2, ANXA1, CDC42BPB, CRH, UPK1B, WNT5A
Column: v1.xml-Table_2-Biomarkers

Paper: PMC13271232
